Paper: PMC6927286
Source: Rummagene, which extracts columns of genes from supplementary tables. Genes are given as human symbols even where the study used another organism, and not in the table's order.

Column: Data_Sheet_2.xls-Supplementary_Table_S1-Unnamed_4
Caption: 117 (47.8%) were more abundant in adhesive samples, and 128 (52.2%) were less abundant (**Tables S1**)  Click here for additional data file
Genes (87): APOA2 ARPC5 TPI1 SPINT1 ZYX GOT1 PGRMC1 ALDH3A2 PPP1CB GSTO1 AGPAT2 PSMB1 SLC4A1 WARS1 GC CDH17 EIF6 DDX60 HMGCL HMGN1 HAAO GZMA GIMAP4 APMAP ENAM DAO ATP5IF1 NAMPT RSAD2 SAE1 OAS1 CHD4 RCN3 SDSL NHERF1 CNOT12 IL16 S100A10 ATP2B1 ITGA5 S100G ADA ACP1 EDC4 SEC14L2 PEBP1 EPB41L3 PSMA7 PFKL GSTK1 HCFC1 MACROH2A1 TNC PSMC5 IGF2R FMO5 ERP29 RBKS COMT KRT1 GBP1 EVL SORD PIGR MVP HKDC1 MYO1C VDAC1 SLC25A4 SPR SET KTN1 GPD1L CAPG CFH GPT NPC1L1 HSP90AA1 STRAP TTR AS3MT C4A GK SEC24C SOD1 ACSL5 ACTN2

Column: Data_Sheet_2.xls-Supplementary_Table_S2-Unnamed_4
Caption: 117 (47.8%) were more abundant in adhesive samples, and 128 (52.2%) were less abundant (**Tables S1**)  Click here for additional data file
Genes (109): ARRB1 COL6A3 MTPN HSPA4 OLFM4 SMCHD1 ILK RCC1 LAMC1 FH NUCB2 AKR7A2 MYH9 BPNT1 CES3 PFN1 RAB1B VARS2 ITLN2 RPL12 PRELP EEF1A1 GLOD4 HEPH ANXA5 HNRNPU LAMA4 ARCN1 MAOB TBCA HNRNPA1 ERLIN2 AGR2 FTH1 PRPH ANP32B ACOX1 AKR1C4 COL6A2 CD44 TMSB10 ECHS1 IFIT1 COL1A1 ASRGL1 OTC DNAH11 UGDH VIM TGFBI ITIH3 LGALS1 PTGR1 CAV1 P4HB COX7C MAOA HSPG2 EMILIN1 ARHGAP1 HSPE1 PGM1 MCM3 SLC3A2 ANXA1 EHD2 PDLIM2 MAPKAPK3 NT5C3A AIF1 FBN1 TSTD1 AOC3 TGM2 PDCD4 NME1 AHCY DHRS11 ASS1 ATP8B1 CAVIN2 NT5E COL6A5 GSR IFI44 SGPL1 APOC3 PPL CNN3 EPB41L2 KCTD12 SMC3 EEF2 ANXA13 GSDMB POSTN ACADL PDIA4 NAV1 COL14A1 LUC7L2 GPX1 DSTN KRT18 MSN HADHA MAPRE1 CDC37 LUM

Column: fimmu-10-02834.nxml--Associated_gene_name
Caption: SSC16. BioMart was used to assign chromosomal locations for genes of the integrin family (**Table 1**)  Integrin family gene lociITGA1ITGA2ITGA2BITGA3ITGA4ITGA5ITGA6ITGA7ITGA8ITGA9ITGA10ITGA11ITGADITGAEITGALITGAMITGAVITGAXITGB1ITGB1BP1ITGB1BP2ITGB2ITGB3ITGB4ITGB5ITGB6ITGB7ITGB8ITGBL1ITFG2
Genes (30): ITGA2B ITGA7 ITGB8 ITGB1 ITGB7 ITGAX ITFG2 ITGA8 ITGB5 ITGA6 ITGB4 ITGA2 ITGA11 ITGB6 ITGB2 ITGA10 ITGAV ITGB3 ITGAE ITGA9 ITGA4 ITGA1 ITGA3 ITGB1BP1 ITGBL1 ITGAD ITGAM ITGA5 ITGAL ITGB1BP2
